Paper: PMC10841658
Gene lists read by software from the paper's tables and supplementary files (Rummagene). Names were converted to human gene symbols, whatever the organism studied; row order is not kept.

Column: NIHMS1935775-supplement-12.pdf-5-Gene_Name
Genes (39): ARAF ASB8 ATF4 CGGBP1 CNTROB CTDSP2 DCAF16 DCAF6 DROSHA DUSP16 EXOC5 FAM91A1 FUT8 FYN GMCL1 GPAT4 HCFC1 HDAC7 HIKESHI IFNAR1 JARID2 KRIT1 LAMTOR3 MECP2 NADK NARF NIPA2 PIH1D1 PLEKHM1 PNMA1 PPP2R5E RNF41 RPS6KA4 SAMD4B SHOC2 TARS2 UCP2 UHMK1 ZNF507

Column: NIHMS1935775-supplement-12.pdf-46-KIAA0430
Genes (42): ABI2 ADIPOR1 AIDA AMZ2 ANKRD27 ARHGAP17 ARIH2 ATF2 CCNI CDK12 CDK4 CHAMP1 DHX38 ELP5 FIS1 GIPC1 HSF1 ICE2 KIF1B MAF1 MAZ MBNL1 MDM4 MLLT1 MTMR14 NSD3 PHF5A PLEKHA2 PPDPF PPP1R15B PTPN11 RAB10 RAD23A RAF1 SCAP SLC20A1 SLC39A1 STARD7 TBC1D10B TSSC4 USP1 ZNF639

Column: NIHMS1935775-supplement-12.pdf-47-PNPLA8
Genes (15): BRD2 DAXX DR1 H2AC18 H2AC19 HAUS6 INTS3 MRPL11 MRPS15 PPP2R5A PPP4R3A PTPA SF3B5 SLMAP TAPBP
